Gene lists read by software from the paper's tables and supplementary files (Rummagene). Names were converted to human gene symbols, whatever the organism studied; row order is not kept.

Genes (12): SULT1B1 FSTL5 PIK3R1 SPTA1 SCN9A CDH18 COL1A2 CALCR LRRC55 IDH2 HTRA2 TCF12
Column: ejhg2015170a.nxml--Unnamed_2
Caption: development of cancer, we examined the relationship between rs11571833, rs17879961 and rs28903098 and glioma (**Table 5**)  Genes possessing significant burden of germline variants as well as being significantly mutated in GBM and non-GBM tumoursGeneGBMHARS2CRAMP1LRBM47SLC26A6CDH18ZPBPABCB1SEMA3EDYNC1I1Non-GBMCPMHTRA2TCF12PTPN11

Genes (13): ZPBP PTPN11 ABCB1 HARS2 RBM47 CRAMP1 SLC26A6 DYNC1I1 CPM CDH18 HTRA2 TCF12 SEMA3E
Column: ejhg2015170a.nxml--Unnamed_0

Genes (33): SPEM2 FZD1 LRRN2 CRAMP1 RELN ZNF335 BAZ1B ABTB1 ADGRE1 CYP4F12 SLC67A2 R3HDM4 LRP2 MYO7B FAN1 SLK TEX2 EXOC3L4 BRD3 OR4X1 NMRK1 NLRP11 HID1 ELP1 CSMD1 D2HGDH AQP1 CFAP74 RXFP2 PTPRU DNHD1 FADS6 CA7
Column: ejhg2015170x8.docx-0-Unnamed_2
Caption: Click here for additional data file

Paper: PMC4677454
